Gene lists read by software from the paper's tables and supplementary files (Rummagene). Names were converted to human gene symbols, whatever the organism studied; row order is not kept.

Genes (200): ABCA1 ABI1 ACVR1B ACVR2A ADGRE1 ADM ADORA2B ADRM1 AHR APLNR AQP9 ATP2A2 ATP2B1 ATP2C1 AXL BDKRB1 BEST1 BST2 BTG2 C3AR1 C5AR1 CALCRL CCL17 CCL2 CCL20 CCL22 CCL24 CCL5 CCL7 CCR7 CCRL2 CD14 CD40 CD48 CD55 CD69 CD70 CD82 CDKN1A CHST2 CLEC5A CMKLR1 CSF1 CSF3 CSF3R CX3CL1 CXCL10 CXCL11 CXCL6 CXCL8 CXCL9 CXCR6 CYBB DCBLD2 EBI3 EDN1 EIF2AK2 EMP3 EREG F3 FFAR2 FPR1 FZD5 GABBR1 GCH1 GNA15 GNAI3 GP1BA GPC3 GPR132 GPR183 HAS2 HBEGF HIF1A HPN HRH1 ICAM1 ICAM4 ICOSLG IFITM1 IFNAR1 IFNGR2 IL10 IL10RA IL12B IL15 IL15RA IL18 IL18R1 IL18RAP IL1A IL1B IL1R1 IL2RB IL4R IL6 IL7R INHBA IRAK2 IRF1 IRF7 ITGA5 ITGB3 ITGB8 KCNA3 KCNJ2 KCNMB2 KIF1B KLF6 LAMP3 LCK LCP2 LDLR LIF LPAR1 LTA LY6E LYN MARCO MEFV MEP1A MET MMP14 MSR1 MXD1 MYC NAMPT NDP NFKB1 NFKBIA NLRP3 NMI NMUR1 NOD2 NPFFR2 OLR1 OPRK1 OSM OSMR P2RX4 P2RX7 P2RY2 PCDH7 PDE4B PDPN PIK3R5 PLAUR PROK2 PSEN1 PTAFR PTGER2 PTGER4 PTGIR PTPRE PVR RAF1 RASGRP1 RELA RGS1 RGS16 RHOG RIPK2 RNF144B ROS1 RTP4 SCARF1 SCN1B SELE SELENOS SELL SEMA4D SERPINE1 SGMS2 SLAMF1 SLC11A2 SLC1A2 SLC28A2 SLC31A1 SLC31A2 SLC4A4 SLC7A1 SLC7A2 SPHK1 SRI STAB1 TACR1 TACR3 TAPBP TIMP1 TLR1 TLR2 TLR3 TNFAIP6 TNFRSF1B TNFRSF9 TNFSF10 TNFSF15 TNFSF9 TPBG VIP
Column: 41232_2022_215_MOESM2_ESM.xls-Sheet1-HALLMARK_INFLAMMATORY_RESPONSE
Caption: from gene-set enrichment analysis (HALLMARK_INFLAMMATORY_RESPONSE), and the gene list is provided in Additional file **2**  Additional file 2. Gene list of hallmark inflammatory response

Paper: PMC9526248
